Source: Rummagene, which extracts columns of genes from supplementary tables. Genes are given as human symbols even where the study used another organism, and not in the table's order.

Genes (36): GDF3, NDP, CETP, ZNF469, DCN, FBN2, COL4A3, GLIS3, RARB, B4GAT1, P3H2, TBX1, C12orf57, VSX2, PRDM5, SPG7, TRPM3, CRYGA, SIX6, LSS, CRYAA, TMEM114, COL11A1, PEX13, FTL, SALL2, NTF4, ANTXR1, SMAD3, LDLR, HCCS, PEX6, ADAMTSL2, MIP, EPHA2, ITM2B
Column: 13023_2022_2544_MOESM4_ESM.docx-0-AASS
Caption: Supplementary Material 4

Genes (34): COL11A2, BCOR, TMEM126A, SBF2, COL4A4, PEX7, FGFR2, APOA1, NDUFB11, RAX, CRYGB, SLC16A12, HGSNAT, TSPAN12, PEX14, CHD7, PAX2, MTRFR, EPYC, SRD5A3, TCF4, LEMD2, JAG1, OCRL, WDR36, LTBP2, GDF6, DHCR7, ADAMTSL4, PRPS1, SMAD7, GNAQ, CRYAB, FYCO1
Column: 13023_2022_2544_MOESM4_ESM.docx-0-ABCA1
Caption: Supplementary Material 4

Genes (34): KCNJ13, RXYLT1, STRA6, SEMA3E, ERCC2, LUM, GNPAT, LGR4, BEST1, TDRD7, GEMIN4, HMGB3, CRYGC, SMOC1, OLFM2, SLC25A46, CHMP4B, ASB10, PIGN, AFG3L2, FLNA, COL15A1, COL4A5, CASK, WFS1, PEX16, PAX3, PRSS56, RBP4, UBIAD1, DNAJC19, GALK1, NDUFS1, CRYBA1
Column: 13023_2022_2544_MOESM4_ESM.docx-0-ABCB6
Caption: Supplementary Material 4

Genes (35): MAB21L2, SLC33A1, HMX1, ASPH, EDN3, CRYBA2, FOXC1, STS, SNAI2, GNPTG, CRYGD, COL8A2, LIFR, RDH11, PIKFYVE, TMEM70, KERA, CAV1, OPA1, ERCC6, PEX19, BFSP1, MMP2, GFER, GALNS, UNC45B, COL17A1, PTCH1, CHRDL1, PAX6, NEUROG1, AGBL1, WRN, TEK, SH3PXD2B
Column: 13023_2022_2544_MOESM4_ESM.docx-0-ABHD12
Caption: Supplementary Material 4

Genes (35): MSMO1, OPA3, SUOX, PXDN, TENM3, TMEM98, GJA1, ESR1, GSN, COL18A1, COL9A1, HSF4, MAF, CHST6, YAP1, SHH, PITX2, RECQL4, AGK, LIM2, NHS, SORD, CRYGS, VAX1, CRYBA4, PEX1, GALT, EDNRB, KRT12, ATOH7, PEX2, BFSP2, CAV2, SLC38A8, FOXC2
Column: 13023_2022_2544_MOESM4_ESM.docx-0-ACO2
Caption: Supplementary Material 4

Genes (35): RET, AGPS, EYA1, VCAN, SLC39A13, PEX26, NOD2, GAS7, ATXN1, PITX3, CBS, TFAP2A, OPTN, CISD2, RAB18, CTDP1, GJA3, ZEB1, CRYBB1, TACSTD2, MCOLN1, LMX1B, SOX10, SIL1, COL1A2, BMP4, MYLK, PEX10, FOXD3, EGR1, TMX3, KRT3, IARS2, COL9A2, GSTM1
Column: 13023_2022_2544_MOESM4_ESM.docx-0-ADAMTS10
Caption: Supplementary Material 4

Genes (35): MFN2, LOXHD1, TBC1D20, FOXE3, GJA8, RTN4IP1, HYCC1, ZEB2, SIPA1L3, LAMB2, CDKN2B, SLC4A11, GBA2, VIM, COL2A1, GSTT1, CLPB, NOTCH2, TNFAIP3, COX7B, RAB3GAP1, TGFBI, AIRE, AUH, CYP1B1, BMP7, IDUA, PNPT1, ELP4, CRYBB2, OTX2, SOX2, PEX3, MYOC, PEX11B
Column: 13023_2022_2544_MOESM4_ESM.docx-0-ADAMTS17
Caption: Supplementary Material 4

Genes (34): COL4A1, CPAMD8, PEX5, SOX9, CYP4V2, GCNT2, IKBKG, POLG, RAB3GAP2, TMCO1, PEX12, BTD, ALDH1A3, GLB1, SALL1, FOXF2, TBK1, SLC4A4, VSX1, EPG5, GUSB, MFRP, B3GLCT, TRIM44, LCAT, OVOL2, LOXL1, FBN1, ZFHX4, CLU, SIX1, NR2F1, CRYBB3, NAA10
Column: 13023_2022_2544_MOESM4_ESM.docx-0-ADAMTS18
Caption: Supplementary Material 4

Paper: PMC9615255
